Source: Rummagene, which extracts columns of genes from supplementary tables. Genes are given as human symbols even where the study used another organism, and not in the table's order.

Genes (12): CD34, CEBPA, CEBPE, GAPDH, GATA2, NANOG, POU5F1, RUNX1, RUNX2, TBXT, TENT4B, USB1
Column: NIHMS1957524-supplement-Supplemental_Material.docx-0-Gene

Paper: PMC10827040
